Gene lists read by software from the paper's tables and supplementary files (Rummagene). Names were converted to human gene symbols, whatever the organism studied; row order is not kept.

Genes (8): ALS2 ANG FUS SETX SOD1 SPG11 TARDBP VAPB
Column: 13167_2010_Article_27.nxml--Disease_name
Caption: Known genes and linkages associated with familial ALS are summarized in Table **1**  Genes and linkages involved in familial ALSSOD1ALS2unknownSETXFUSVAPBANGTARDBPDCTN1MAPT

Genes (9): ALS2 ANG DCTN1 FUS MAPT SETX SOD1 TARDBP VAPB
Column: 13167_2010_Article_27.nxml--Gene_symbol
Caption: Known genes and linkages associated with familial ALS are summarized in Table **1**  Genes and linkages involved in familial ALSSOD1ALS2unknownSETXFUSVAPBANGTARDBPDCTN1MAPT

Paper: PMC3405327
